Source: Rummagene, which extracts columns of genes from supplementary tables. Genes are given as human symbols even where the study used another organism, and not in the table's order.

Genes (108): ATP5F1B, GSTO1, AADAC, RTN4, ATP5MG, PDHA1, ALDOA, COX17, TALDO1, PGD, DNAJC7, NDUFS6, MDH1, FTL, HSPB1, COX7A2, CALD1, TPI1, ECH1, NME2, GPI, HSPA1A, FTH1, TXN, FABP1, AK4, NDUFS1, ENO1, TMA7, HSPA5, IDH2, ATP5F1D, CMPK1, ATP5F1C, DNAJB11, GSK3B, GSTP1, OPLAH, SOD1, IDI1, ITPA, GLUD1, HSD17B10, AK3, NDUFA8, MT-CO2, POLD1, LDHA, COXFA4, MDH2, OAT, CS, ECHS1, DLAT, PGAM1, TMEM97, HSPD1, PRDX1, MT-ATP6, ST13, UQCRFS1, ATP5PD, TKT, ETFA, AOX1, SCP2, ACTA1, PCK2, FASN, HSP90AA1, PC, GOT2, CALM3, COQ9, ATP5PO, HSPA2, GLS, NDUFV2, COX4I1, PGK1, HSPH1, HMOX1, COX5B, ATP5F1A, CAT, FH, NDUFA6, STIP1, CANX, ATP5PB, ATPAF1, HADHB, CALR, NSDHL, PKLR, ECI1, ACACA, IDH3A, ATP5ME, ALDH4A1, NDUFC2, DECR1, ACADVL, RCN2, COX7C, ACADM, ACOX1, COX6C
Column: ppat.1000719.s002.xls-Sheet1-HUGO
Caption: (≥1.5-fold, p≤0.05) by infectious HCVcc at 24 h post-infection (highlighted in red in Supplementary **Table S2**)  Select list of altered protein abundances reflecting perturbations in host metabolism and adaptive responses during HCV infection. Fold-change in protein abundance and accompanying P-values were calculated in Elucidator as described in Table S1. Differentially regulated proteins (>1.5-fold change, P-Value<0.05) exhibiting statistically significant increases in abundance are highlighted in red and those exhibiting statistically significant decreases in abundance are highlighted in green. Functional categories represented include glycolysis, the pentose phosphate pathway, and the tricarboxylic acid (TCA) cycle whose constituents are listed in their order of appearance in the appropriate pathway. For all other functional categories typically representing a broader spectrum of activities including pyruvate metabolism, oxidative phosphorylation, glutamate metabolism, fatty acid oxidation, nucleotide biosynthesis and homeostasis, lipogenesis, chaperones, and NRF2 stress response the proteins have been arranged in order of the fold-change observed in the HCVcc sample at 24 h post-infection.(0.07 MB XLS)  Click here for additional data file

Genes (45): RBMX, EIF5B, PSMD11, EIF5, CYB5B, CSTF2, SRSF11, C9, YWHAG, HSPA8, FAU, GSTK1, NUCB1, HSPA5, ATP5F1B, HNRNPH3, IMMT, KRT1, EEF1A1, RPLP1, PRPF40A, SDF2L1, RPS25, SRSF1, MRPS7, YWHAZ, ACTN4, FN1, EGFR, ECI1, HSP90AA1, YWHAQ, GRB2, EEF1G, FKBP3, CLTB, RPL31, HADHB, HMGB2, TPX2, EEF1D, RPL37A, HSPH1, MBD3, RPLP0
Column: ppat.1000719.s004.xls-Sheet1-Top_5_of_the_bottlenecks_identified_from_the_combined_lipidomics_proteomics_inferred_and_protein-protein_interaction_network
Caption: response to HCV infection. Major bottleneck nodes (proteins or lipids) are listed in Supplementary **Table S4**  Top 5% of the bottlenecks identified from the combined lipidomics, proteomics inferred and protein-protein interaction network. Accompanying notes about the known or implicated roles of the identified bottlenecks in HCV response is also included.(0.03 MB XLS)  Click here for additional data file

Paper: PMC2796172
